Paper: PMC9361019
Gene lists read by software from the paper's tables and supplementary files (Rummagene). Names were converted to human gene symbols, whatever the organism studied; row order is not kept.

Column: Table_2.csv--845_DEGs_used_to_differentiate_mRNAsi-related_subgroups
Caption: Click here for additional data file
Genes (696): TTR, OR4F17, SELENOM, RAET1G, HDHD3, GP6, HSPB1, CD207, ATP5MF, CLDN6, KRTAP8-1, FRG2C, ZSCAN10, SBK2, MAOA, ADD1, TSPY2, PNMA8B, SOWAHC, COXFA4, DNAJC8, OR52R1, OR2G2, CYP2S1, FBP2, PRKAR1A, ETV3L, GAGE12J, FN1, GRHL2, OR2L8, KLHDC3, VTN, RFX2, SHMT2, ACACB, SLC13A2, RPS16, IFNL2, RPS6, PPY, BRD9, KCNS1, PSMB11, MFGE8, ASPSCR1, SS18L2, HMGCS2, NR1H3, NEDD8, ECH1, HSPA4, CYB5A, CENPB, SLC75A1, TNFRSF13C, PODXL, HLA-E, TBCA, INSC, SELENON, NDUFAB1, PTBP1, DAND5, SPAG11A, DNAJB2, CD300LD, PELP1, MGST1, TNN, CDC37, MSRB2, OR1C1, CHST13, HOXA2, DRD3, SRGN, TPSG1, AHSG, KRT71, CLDN9, SPATA20, PRDM14, FBL, GAGE12C, PTGES2, CLEC4G, TNR, GAGE4, TSPAN33, SELENOV, RIPOR3, RRBP1, ANGPT4, TMEM115, AP1M1, GALR3, CDC123, ACR, UBA52, LRFN2, GPT2, TNFRSF18, HES4, KRT3, PAQR6, CBS, SCGB1C1, SRMS, TMEM102, RPLP2, ZNF765, RHOU, PSMB10, CALM3, FH, SNRNP48, OR14K1, ZNF835, LIN28A, OR1K1, FBXL6, SNX32, OR56A4, CEBPB, ENKUR, CDH10, UBD, MPV17L, LRP3, SLC25A42, MYOZ1, PPFIA2, PHB1, RAD1, TPRG1L, USP17L2, TREML1, OR4D6, MAL, AP3B2, GDAP1L1, PSORS1C2, CD99L2, DNAH6, IL32, NDUFC1, MTHFD1, SORBS1, E4F1, TSPAN9, MGMT, SKA2, NICN1, CD1A, EVL, MANF, GCGR, TPT1, CLDN1, SUCLG1, ATP8A2, HOXB1, RBFOX3, OR2T27, KIR3DL3, GAL3ST3, EZR, SUN2, MAP1LC3C, ACAA1, TM9SF2, MKI67, BEST2, RPL18, ACTA2, SERPINB6, RBM15, PPP1R16A, GTPBP6, ULBP2, ELOA2, CAPN9, ZNF595, CFL1, TRAPPC3, CXXC1, MUCL1, ATOX1, ACTB, LSM14B, KNG1, SH3GL3, SLC4A1, TRIM51, DCTN2, PSAP, KRTAP10-3, APOA2, NDUFS7, RPL26, DAZ3, CARMIL3, CST2, RIPOR1, OR2B11, COX4I1, ATP6AP1, ORM1, AVP, BCKDK, SCGB1A1, SOX17, RASSF7, GBX2, SLC47A1, AURKAIP1, TSLP, GYPE, DCXR, KIR2DS5, LY6G5C, NUCB1, DGUOK, CCT8, CEBPD, MYOCD, WWP1, CGB5, SDK2, PLG, AMELX, NPTX1, RPL5, BTNL3, GTF2I, CHST6, OR51Q1, HSPA1A, TYK2, ACSL5, APOC1, DBH, ANXA8L1, CSF3, PRAC1, OTP, POU4F3, NPC2, OR11H12, RNF7, SDF2L1, APOC3, WDR18, SLC2A2, GDF3, ZNF488, NT5C, CFAP74, FMC1, KIRREL3, KRT6C, TOMM7, ALDH9A1, TNIP3, GSDMD, SRRM2, KRTAP23-1, ADAMTSL2, CEBPA, PCMT1, LCE6A, ACY1, TIMP4, ZBTB48, NDUFB8, CMTM8, UBE2E1, FNDC8, ZNF771, STX5, PRICKLE1, PRDM7, HLA-DMB, OR4D9, ZNF827, AKR1C3, TAFA3, SEC61A1, KRTCAP2, CALML3, GNPTAB, CLEC4F, SCNN1D, SDS, EIF4G2, CHIT1, SELENOP, KRT5, GATM, NUDC, UBA7, MGAT5B, CA9, KRTAP1-3, DEFB118, C8A, MTFMT, PATZ1, SDC3, PRLHR, PFN1, SLC13A5, OR5P3, FAU, KCNH3, CCNB1IP1, CIB1, AGXT, OPLAH, ALDH1A1, SERPINF1, RAP1GAP, LRIT1, DCAKD, STAT2, ATIC, MRPL37, KRT16, HPCA, PPFIA4, SNAPC4, TM4SF5, FAIM2, PASD1, UQCRC1, REXO1, TAGLN2, PRAMEF18, PIGQ, PRAMEF7, APOM, SLC24A2, OR52B6, STAT1, PEA15, MRPS12, ITGA2B, OR56B4, SLC11A2, DCTN1, OTC, BGN, GSTM5, POU4F1, SLC6A5, A2M, UBE2D3, PSMA5, SPC25, LAD1, GPS1, CAPN11, IFITM3, SLC66A2, RAB17, NTNG2, ST8SIA5, PGA5, FAM50A, TTC21B, OR1L4, OTOL1, OR2A14, HPDL, QPRT, U2AF2, HTR2A, GC, PRR20B, OR2J3, EIF3H, NUTM2G, SNTN, NAMPT, TMEM141, BAIAP2L2, GAK, MYL12A, PPP1R14A, OR13J1, FIGN, GPR152, MBD3L5, EPHX3, SF3A3, DHX37, SLC36A2, YWHAH, BRIX1, MYL3, NDUFB7, F12, ARK2C, APOA1, OR2A5, CSN3, MAB21L2, CHST10, IL1RAPL1, F7, SPRR2E, NEFL, EML3, TDRD12, OR52K1, CTF1, IGDCC3, GALK1, ABCC8, HCN4, KRTAP3-2, OR2M4, OR6M1, TRABD, ZNF100, HP, GPR27, TJAP1, MED25, DUX5, DUX4, KANSL3, LCA5L, NUP210L, PTOV1, SLC26A8, HAND1, OR52I1, ZNF804B, MC3R, H1-0, ADAM11, GRK2, MAP1LC3A, MAP7D1, SLC39A14, HLA-B, HCN2, LALBA, EPAS1, MAPK3, WNT7A, TM4SF1, ALDOB, DUX3, KRT27, MRPL12, KRT13, OR5AR1, MXD4, PSCA, DNAH1, CTSZ, ZNF804A, CLCN7, DEFA1B, SCRT1, CSH2, PNMT, IGFL3, SOX11, SIGLEC10, GNL2, OR52W1, LIME1, HEBP1, ZNF750, DHRS7C, MDGA1, UBQLNL, SERPINA3, TMED1, LRP4, PPIAL4G, COX7A2, KLF6, KRTAP5-10, SOX30, GPR142, PRAP1, PARP10, SOD2, UBL4B, MIXL1, GNS, EPN1, OR4F21, FABP6, HARS1, NOG, TNFRSF14, NENF, CHPT1, CELA2A, APOB, DENR, ADAM15, OR51S1, PPP1R15A, NHLH1, RAX2, ACTL6B, OR10V1, PRR20C, KRT75, UGT2B15, KLK14, OR2A1, FGA, FDFT1, TMEM127, APOC2, OAZ1, PSMG2, GTF2IRD2B, POU6F2, RUNX2, OR4E2, CD81, DBF4B, ARL17A, FGF8, IL3, DMRTC2, PPP2CA, BRD2, TST, HS6ST3, GHSR, NOL7, TNFRSF8, DCTN6, CCDC106, MIOX, KPRP, HACL2, SAE1, NEUROD4, TRPM4, KCNJ13, CYP3A5, C1QL4, HTR3C, OXA1L, EEF1G, PHACTR4, NAA10, SPCS1, RPN2, CSNK2B, AARS1, SLC8A2, MAGEA10, OR4K2, RPS25, CLNK, ALOX12B, ZNF554, CIMAP1A, ASB18, HLA-A, ODAD1, RRP7A, DNAJC5G, ATP9A, OTOP2, ZNF674, OR10Q1, CNGB1, ATP6V0E2, TSPAN17, RPL38, SERPINA1, TIMP1, SLC25A39, SPACA5B, TM4SF4, PYY, LMX1B, SLA2, TCEAL4, NANOS2, RPL19, SH2D7, OR1J1, HELT, OR10G8, RAB40C, GNAS, KRT85, ACADVL, PPP2R2B, SLC38A2, NPFFR1, C3, PGBD5, CREB3L3, ACSS2, DLL3, TMEM175, KCNK12, GOLT1A, TMEFF2, ALDH2, BTF3, BHMT, NAPRT, OR2AT4, YJU2B, FAM178B, OR1M1, RIMS1, KRTAP10-11, PRSS1, PSORS1C1, CPLX3, SERPINC1, PPM1G, CT45A1, IFNL1, FAM163A, ABO, IL17F, GAP43, VWF, HSP90AA1, OR2G6, ITGA5, ATP1A1, TOM1, OR14C36, ADAMTS16, GPR12, ZC3H3, KIR3DL2, OR5B21, OR6C3, TMCO1, GPX4, CYP4A11, RPL23, ADH1A, CP, C1S, EIF4A2, CAPN5, NRBP2, TMEM132E, KIR3DL1, CCND1, TMED2, SLC35F3, RPL11, SPRR4, ADIPOQ, GPR63, WFIKKN2, SRRM4, ACOX2, KRTAP10-2, SEZ6L, ACTR1A, GAGE12B, CNNM1, PROC, OPN1LW, ATP5MC1, MED6, E2F6, RPS19, KRTAP10-10, CRYGA, APC2, TMEM205, FAM90A7, SLC6A11, AGT, NOS1, ABLIM2, CARHSP1, C1QL2, HMGCS1, FLOT2, ZNF207, HEXB
